Paper: PMC5759268 (part 2 of 2)
Source: Rummagene, which extracts columns of genes from supplementary tables. Genes are given as human symbols even where the study used another organism, and not in the table's order.

Column: 13059_2017_1374_MOESM2_ESM.xlsx-Table_S4-GE2_Symbol
Caption: Clearly, h**2**  Supplementary tables. (XLSX 808 kb)
Genes (37): ADA, AGAP2, CALML4, CD37, DCST2, EPHA1, FAM180B, GHRL, HOXA2, HOXA9, HOXD3, HOXD4, MED12L, MED9, MPIG6B, MSL2, MTX1, NOTCH4, NRG2, OR2B11, PAK6, PIK3CD, RASL10A, RBKS, RNF39, SASS6, SIM2, SIX5, STK16, SYNGR2, TIPE2, TMEM238, TNFRSF1A, TNNI2, TSSK3, UNKL, ZFAND2B

Column: 13059_2017_1374_MOESM2_ESM.xlsx-Table_S4-Bin_Intragenic_to_Genes
Caption: Clearly, h**2**  Supplementary tables. (XLSX 808 kb)
Genes (990): A2M, ABCA5, ABCA6, ABCB6, ABCC1, ABI3, ABLIM1, ABR, ACKR3, ACOX3, ACSF3, ACSL5, ACVR1, ACVRL1, ACY3, ADA2, ADAM12, ADAMTS12, ADARB2, ADCY3, ADCY9, ADGRG1, ADH1C, ADRA1D, AFF1, AFF3, AFG1L, AFG2A, AGAP1, AGAP2, AGAP3, AGMO, AGO2, AGPAT3, AGXT, AHDC1, AHNAK, AHRR, AK4, AKAP13, AKAP9, AKT3, ALK, ALOX5, ALOX5AP, ALX4, AMBRA1, AMD1, ANK2, ANKFN1, ANKRD11, ANKRD44, ANKS1A, ANO8, AOAH, AP2B1, APBA2, APBB1IP, APOD, AQP11, ARAP1, ARHGAP10, ARHGAP12, ARHGAP15, ARHGAP17, ARHGAP22, ARHGAP23, ARHGAP24, ARHGAP26, ARHGEF10, ARHGEF17, ARID3A, ARID5B, ARMC2, ARMC9, ARSJ, ASAP1, ASAP2, ASH1L, ASPA, ASPSCR1, ATG14, ATG7, ATP10A, ATP11A, ATP11B, ATP1B2, ATP2A3, ATP5PF, ATP6V0C, ATXN1, AUTS2, AXIN1, B4GALNT2, B9D1, BABAM2, BAHCC1, BANP, BBX, BCAR3, BCAS3, BCL9, BDKRB1, BICC1, BIN2, BLCAP, BLTP3B, BMPR1A, BNIP2, BORCS5, BPTF, BRMS1L, C11orf21, C12orf75, C16orf54, C17orf75, C1QTNF1, C1QTNF4, C5AR2, C8orf34, C8orf88, CA6, CACNB2, CALD1, CALR, CAMK1D, CAMKK1, CAMKK2, CAMTA1, CARD10, CARMIL2, CAST, CASZ1, CAVIN3, CCDC102B, CCDC88A, CCDC88C, CCDC92, CCM2, CCN4, CCR2, CCR3, CD200, CD247, CD28, CD34, CD36, CD37, CD44, CD58, CD69, CD7, CD86, CDC14A, CDC25B, CDC42, CDC42EP3, CDC42EP4, CDCP1, CDH12, CDH17, CDH23, CDH5, CDK1, CDK14, CDK6, CDKN1A, CELF2, CEP170, CEP41, CFAP73, CFHR5, CHD9, CHL1, CHLSN, CHRM5, CHSY1, CLCN7, CLTC, CMIP, CNBD2, CNDP2, CNOT12, CNR2, CNTNAP2, CNTROB, COL1A1, COL23A1, COL4A1, COL4A2, COL5A2, COPZ1, CORO1C, CPA2, CPAMD8, CPAP, CPEB3, CPEB4, CPED1, CPQ, CRABP1, CREB3L2, CRYBG2, CRYBG3, CSGALNACT1, CSNK1D, CTBP1, CTNNA2, CTNND2, CTTN, CUL2, CUL3, CUX1, CXCR1, CXXC5, CYB5R4, CYBRD1, CYP27C1, CYRIA, CYTIP, D2HGDH, DAB2, DAB2IP, DACT1, DACT2, DAPP1, DCAF4L1, DCAF5, DCK, DCUN1D3, DDAH1, DDAH2, DEDD2, DEF6, DEGS2, DENND11, DENND1A, DENND1C, DENND2D, DENND5A, DGKD, DGKZ, DIAPH3, DIP2C, DLC1, DLGAP2, DNAAF5, DNAI2, DNM3, DNMT3A, DOCK2, DOCK3, DOCK8, DOCK9, DPYSL2, DRC11L, DRC4, DRC8, DST, DUSP1, E2F5, EBF1, EBF3, EBF4, ECE1, EEF2K, EFHC1, EFNB2, EGFLAM, EGFR, EIF2AK4, EIF4E3, ELF1, ELMO1, ELOVL5, EMP2, ENGASE, ENOX1, EP400, EPAS1, EPHA1, EPHX1, ERC2, ERCC6, ERP29, ESRP2, ESYT2, ETS1, ETV6, EVL, EXD3, EXOC3L2, EXOC6B, EXOG, EXTL3, FABP4, FAM107B, FAM124A, FAM216B, FAM219A, FAM81A, FANCE, FAP, FAR2, FARP1, FBLN2, FBN1, FBXL20, FBXL7, FCHO1, FEZ1, FGD6, FGF1, FGGY, FGR, FIG4, FIGNL2, FILIP1, FLI1, FLT1, FMN1, FMNL1, FMNL2, FMO2, FNBP1, FNDC3B, FNIP2, FOSB, FOXI1, FOXK1, FOXO3, FOXP1, FOXP2, FRMD4A, FRMD5, FRYL, FSD1, FTO, FYB1, FYN, FZD10, GAB1, GAK, GALNT2, GALNTL6, GAS2L1, GATA6, GCSAML, GEN1, GFM1, GFOD1, GGACT, GGPS1, GJC2, GLB1, GLI3, GMDS, GNAQ, GNAT3, GNG7, GORASP2, GPHN, GPR137B, GPR35, GPR85, GPSM3, GRB10, GRHL2, GRK2, GRM3, GRM6, GSN, GSR, GSTCD, GUCY2D, HAS1, HBP1, HDAC9, HDC, HECA, HELZ2, HERC3, HEXD, HHIPL1, HIPK1, HIVEP2, HLA-E, HLCS, HMBOX1, HMCN1, HMG20A, HMGA2, HOMER3, HOXA3, HOXC4, HOXD10, HOXD3, HOXD4, HOXD9, HPS4, HRH1, HTR7, HYAL1, HYAL2, ICAM3, ICAM5, ICOS, IFI16, IGF1R, IGFBP7, IGFL3, IL17RA, IL22RA2, IL2RA, IL31RA, IL6ST, IMMP2L, INPP4B, INPP5A, INSYN1, IPO9, IQCE, IRF2, IRF5, IRX3, IRX5, ITGB5, ITGBL1, ITPKA, ITPKB, ITPR2, ITSN1, JAK1, JAK3, JAKMIP2, JARID2, JDP2, KANK2, KANSL3, KAZN, KCNAB1, KCNK2, KCNMA1, KCNN4, KCNQ1, KDM2B, KIAA0232, KIAA0513, KIAA0753, KIAA0930, KIAA1217, KIDINS220, KIF1B, KIRREL1, KIRREL3, KLF5, KLF7, KLHDC8A, KLHL26, KLHL29, KLHL31, KLHL33, KMT2C, LAMB1, LAMC1, LARP4B, LDLRAD3, LDLRAD4, LIAT1, LIFR, LIMA1, LIMCH1, LIMS2, LMF1, LMNA, LMTK1, LNPEP, LNX1, LOXL4, LPIN1, LPP, LRBA, LRCH1, LRMDA, LRP1, LRP12, LRPAP1, LRRC25, LRRC27, LRRC4C, LRRFIP1, LSP1, LTBP3, LTBP4, LY96, LYPD8, MACIR, MAEA, MAGI1, MAML2, MAMSTR, MAN1C1, MAN2A1, MAP1LC3B2, MAP3K11, MAP3K13, MAP3K4, MAP3K6, MAP3K7CL, MAP4K1, MAPKBP1, MAST4, MBP, MCF2L, MCL1, MCPH1, ME3, MED12L, MED13L, MEIS2, METAP1D, METTL21C, MEX3A, MGAT1, MGAT4A, MGAT4B, MGAT4C, MGRN1, MICAL2, MINDY1, MINDY2, MKLN1, MLC1, MN1, MOB2, MOB3A, MORN4, MOSMO, MRC2, MROH8, MRPL33, MRPS28, MRTFA, MSI2, MSRB3, MSX1, MTHFSD, MTUS1, MTUS2, MTX1, MUC19, MXRA7, MYADM, MYB, MYO10, MYO1B, MYO1D, MYO1F, MYO1G, MYOM2, MYT1L, NBEA, NCALD, NCEH1, NCKAP1L, NCOA2, NCOR2, NDRG1, NDRG2, NEDD9, NELL2, NET1, NFATC1, NFIA, NFIB, NHERF1, NHSL1, NID1, NINJ2, NIPAL1, NLK, NLRP12, NLRP3, NME6, NME9, NNMT, NOTCH3, NPEPPS, NPHP1, NPM2, NPTN, NR3C1, NR4A2, NR4A3, NR5A1, NR5A2, NRCAM, NRG2, NRP1, NSD1, NT5C3A, NTM, NTN1, NUAK1, NUPR1, NUTF2, NXN, NYAP1, OAS1, OAT, OCA2, OLFM1, OLFML2B, OR13A1, OR7C1, OSBP, OSBPL10, OSBPL3, OTULIN, OXR1, P3H2, PAG1, PARD3, PARD3B, PAX1, PAX6, PCBP3, PCDH9, PCDHA1, PDE1B, PDE1C, PDE3A, PDE4B, PDE8A, PDGFC, PDK4, PDLIM2, PEMT, PER2, PGAM1, PGCKA1, PGLYRP4, PHACTR1, PHACTR2, PHC3, PHLPP1, PIAS1, PIEZO1, PIEZO2, PIGB, PIGR, PIK3CD, PIK3CG, PIK3R3, PINX1, PITPNC1, PITX2, PKIG, PLAAT5, PLAC8, PLCB2, PLD1, PLEC, PLEKHA7, PLEKHA8, PLEKHG6, PLEKHH2, PLEKHM3, PLET1, PLPP3, PLXNC1, PLXND1, PNKD, POLR2B, POU2AF2, PPARG, PPFIA1, PPM1F, PPP1R13L, PPP2R3A, PPP3CC, PPP6R1, PRDM16, PRDM8, PRKAG2, PRKAR1B, PRKCA, PRKCE, PRKG1, PROSER2, PRR5L, PRX, PSD2, PSPH, PTBP1, PTGDR, PTGIS, PTK2, PTPN12, PTPN6, PTPN7, PTPRC, PTPRG, PTPRN2, PTPRQ, PVR, PXN, PYGL, QPCT, R3HDM4, RAB11FIP1, RAB23, RAB27A, RAB30, RAD51B, RAI1, RALA, RALGDS, RAMP1, RAP1GAP2, RAPGEF1, RAPGEF4, RAPGEF6, RARA, RARG, RASA3, RASAL3, RASD1, RASSF5, RBFOX3, RBM33, RBMS1, RCN3, RERE, RFTN1, RGS12, RGS14, RGS22, RHBDF2, RHOB, RHOBTB1, RHOF, RIN2, RIPOR2, RNF149, RNF157, RNF170, RNF220, RNF39, RNLS, ROR1, RORA, RPS6KA1, RPTOR, RRBP1, RSPH14, RSPO3, RSRC1, RTRAF, RUFY3, RUNX3, S1PR4, SAMD11, SAMD3, SASH1, SCN1B, SDC2, SDK1, SEC14L1, SELENBP1, SELENOW, SEMA3E, SEMA6C, SERTAD2, SGK1, SGMS1, SH2D3C, SH3BP4, SH3D19, SH3PXD2A, SHANK2, SHOX2, SIPA1L1, SIX5, SKAP2, SKI, SKIDA1, SLC10A6, SLC12A7, SLC38A12, SLC39A11, SLC43A2, SLC46A3, SLC4A4, SLC71A1, SLCO4A1, SLIT2, SLX9, SMAD3, SMAD6, SMAD7, SMARCC1, SMC4, SMG6, SMIM13, SMYD2, SMYD3, SNCA, SNRPB2, SNTB2, SNTG1, SNX20, SNX29, SNX33, SNX8, SOD3, SORBS2, SOX5, SOX6, SOX9, SPARCL1, SPATC1, SPECC1, SPEG, SPI1, SPIDR, SPINT2, SPMIP2, SPN, SPON1, SPOP, SPRED2, SPRY1, SPSB4, SPTBN1, SRRM3, SRSF7, SSBP3, SSH1, ST3GAL4, STAG1, STARD13, STARD7, STAT3, STC2, STK10, STK16, STOM, STX11, STX1A, STX8, SULT1B1, SUMO3, SVIL, SYCE1L, SYNE1, SYNE2, SYNGAP1, SYNJ2, SYNPO2, SYT11, SYTL2, TACC2, TACR1, TAGAP, TBC1D8, TBC1D9, TBCD, TBX1, TBX3, TBX4, TCF12, TCF7L2, TEAD1, TECR, TESMIN, TESPA1, TET3, TFAP2E, TG, TGFB3, TGFBR3, THADA, TINAG, TK1, TM4SF1, TMC6, TMEM100, TMEM131L, TMEM132C, TMEM190, TMOD3, TNFAIP2, TNFRSF19, TNFRSF8, TNFRSF9, TNFSF14, TNFSF8, TNNI2, TNR, TNS3, TP53RK, TPCN1, TPCN2, TRAF1, TRAF5, TRAM2, TRAPPC12, TRAPPC9, TRERF1, TRIM2, TRIM26, TRIM9, TRIO, TRMT6, TRPC1, TRPM1, TRPM3, TRPM4, TRPM7, TRPS1, TSC2, TSGA13, TSHZ1, TSSK3, TTBK1, TTC22, TTC23, TTC7A, TTLL5, TUBA1A, TUBA1C, TUBD1, TUBGCP3, TUSC3, TYK2, UBE3C, UBR5, ULK4, UNKL, UPP1, USP24, USP48, UTRN, VAV2, VCAM1, VENTX, VEPH1, VGLL4, VMP1, VOPP1, VPS13D, VPS35L, VPS37B, VRK1, VWDE, WBP1L, WDR25, WDR70, WIPI2, WSCD1, WWOX, WWP2, WWTR1, XKR6, XPR1, XXYLT1, YWHAB, YWHAG, ZBTB16, ZBTB20, ZBTB38, ZBTB7B, ZFHX3, ZFP14, ZFP36L1, ZFPM2, ZKSCAN1, ZNF106, ZNF143, ZNF366, ZNF423, ZNF438, ZNF503, ZNF703, ZNF714, ZNF718, ZNF827, ZNRF2, ZRANB3

Column: 13059_2017_1374_MOESM2_ESM.xlsx-Table_S4-Assoc_Gene
Caption: Clearly, h**2**  Supplementary tables. (XLSX 808 kb)
Genes (1199): A2M, ABCA10, ABCA6, ABCB6, ABCC1, ABHD4, ABI3, ABLIM1, ABR, ACKR3, ACOX3, ACSF3, ACSL5, ACVR1, ACVRL1, ACY3, ADA2, ADAM12, ADAM7, ADAMTS12, ADARB2, ADCY3, ADCY9, ADGRF1, ADGRG1, ADH1C, ADORA2A, ADRA1D, AFF1, AFF3, AFG1L, AFG2A, AGAP1, AGAP2, AGAP3, AGMO, AGO2, AGPAT3, AGRN, AGXT, AHCYL1, AHDC1, AHNAK, AHRR, AK4, AKAP13, AKAP9, AKT3, ALK, ALOX5, ALOX5AP, ALX4, AMBRA1, AMD1, AMDHD2, ANK2, ANKFN1, ANKRD11, ANKRD13D, ANKRD44, ANKRD63, ANKS1A, ANO8, ANXA2R, AOAH, AP2B1, APBA2, APBB1IP, APOBEC3A_B, APOD, AQP11, ARAP1, ARHGAP10, ARHGAP12, ARHGAP15, ARHGAP17, ARHGAP22, ARHGAP23, ARHGAP24, ARHGAP25, ARHGAP26, ARHGDIB, ARHGEF10, ARHGEF17, ARID3A, ARL6IP5, ARMC2, ARMC9, ARSJ, ASAP1, ASAP2, ASB4, ASCL4, ASH1L, ASPA, ASPSCR1, ATG14, ATG7, ATP10A, ATP11A, ATP11B, ATP13A5, ATP1B2, ATP2A3, ATXN1, AUTS2, AVIL, AXIN1, B2M, B4GALNT2, BABAM2, BAHCC1, BANP, BATF, BBX, BCAR3, BCAS3, BCL9, BDKRB1, BICC1, BIN2, BLTP3B, BMPR1A, BNIP2, BORCS5, BPI, BPTF, BRMS1L, BTG1, BTLA, C10orf105, C11orf21, C12orf75, C16orf54, C17orf75, C1QTNF1, C1QTNF4, C1S, C2, C4BPA, C5AR2, C8orf34, C8orf88, CA6, CACNB2, CALD1, CAMK1D, CAMKK1, CAMKK2, CAMTA1, CARD10, CARMIL2, CASS4, CAST, CASZ1, CAVIN3, CBX8, CCDC102B, CCDC33, CCDC88A, CCDC88C, CCDC92, CCL2, CCL25, CCM2, CCN4, CCR2, CCR3, CD200, CD22, CD247, CD28, CD300LB, CD300LF, CD34, CD36, CD37, CD44, CD5, CD58, CD6, CD69, CD7, CD86, CDC14A, CDC25B, CDC42, CDC42EP3, CDC42EP4, CDC42SE2, CDC5L, CDCP1, CDH12, CDH17, CDH5, CDH9, CDK1, CDK14, CDK6, CDKN1A, CEBPE, CELF2, CEP170, CEP350, CEP41, CETP, CFAP73, CFHR5, CHD9, CHI3L1, CHL1, CHLSN, CHRM5, CHRNA6, CHSY1, CLCN7, CLEC12A, CLEC1A, CLMP, CLN8, CLSTN1, CLTC, CMIP, CNBD2, CNDP2, CNOT12, CNR2, CNTNAP2, CNTNAP4, CNTROB, COL1A1, COL23A1, COL3A1, COL4A1, COL4A2, COL5A2, CORO1C, CPA2, CPAMD8, CPAP, CPEB3, CPEB4, CPED1, CPQ, CPT2, CRABP1, CREB3L2, CRYBG2, CRYBG3, CRYGD, CSGALNACT1, CSNK1D, CST7, CTBP1, CTNNA2, CTNND2, CTSK, CTSZ, CTTN, CUL2, CUL3, CUX1, CXCR1, CXXC5, CYB5R4, CYBRD1, CYP1B1, CYP27C1, CYRIA, CYTIP, D2HGDH, DAB2, DAB2IP, DACT1, DACT2, DAPP1, DCAF4L1, DCAF5, DCK, DCUN1D3, DDAH1, DDAH2, DDR2, DEDD2, DEF6, DEFA4, DEGS1, DEGS2, DENND11, DENND1A, DENND1C, DENND2D, DENND5A, DGKD, DGKZ, DIAPH3, DIP2C, DLC1, DLGAP2, DLX4, DMRT1, DMRT2, DNAAF5, DNAI2, DNHD1, DNM3, DNMT3A, DNMT3L, DOCK2, DOCK3, DOCK8, DOCK9, DOK2, DORIP1, DPY19L1, DPYSL2, DRC11, DRC11L, DRC8, DST, DTWD1, DUSP1, E2F5, EBF1, EBF3, EBF4, ECE1, ECT2, EDNRB, EEF1AKMT2, EEF2K, EFHC1, EFNB2, EFS, EGFLAM, EGFR, EIF2AK4, EIF3G, EIF4E3, ELF1, ELK4, ELMO1, ELOVL5, EMP2, ENGASE, ENO4, ENOX1, EP400, EPAS1, EPDR1, EPHX1, ERC2, ERCC6, ERP29, ERVFRD-1, ESRP2, ESRRB, ESYT2, ETS1, ETV6, EVI2A, EVL, EXD3, EXOC3L2, EXOC6B, EXOG, EXTL3, FABP4, FAM107B, FAM124A, FAM216B, FAM219A, FAM220A, FAM81A, FANCE, FAP, FAR2, FARP1, FBLN2, FBN1, FBXL20, FBXL7, FCHO1, FEZ1, FFAR2, FGD6, FGF1, FGGY, FGR, FIG4, FIGNL2, FILIP1, FLT1, FMN1, FMNL1, FMNL2, FMO2, FNBP1, FNDC3B, FNIP2, FOSB, FOXC2, FOXI1, FOXK1, FOXO3, FOXP1, FOXP2, FRAS1, FRMD4A, FRMD5, FRRS1, FRYL, FSCN1, FSD1, FTO, FYB1, FYN, FZD10, FZD8, GABPA, GAK, GALNT2, GALNTL6, GAS2L1, GATA6, GCSAML, GDPD4, GEN1, GFOD1, GGACT, GGPS1, GJC2, GLB1, GLI3, GMDS, GNAQ, GNAT3, GNG7, GNPTG, GORASP2, GPAM, GPHN, GPR137B, GPR35, GPR37L1, GPR85, GPSM3, GPX5, GRAP2, GRB10, GRHL2, GRM3, GRM6, GRTP1, GSC, GSN, GSR, GSTCD, GTF2B, GUCY2D, HAND1, HAS1, HBP1, HCAR1, HDAC9, HDC, HECA, HELZ2, HERC3, HHIPL1, HIPK1, HIVEP2, HLA-E, HLCS, HMBOX1, HMCN1, HMG20A, HMGA2, HOMER3, HOXA3, HOXA5, HOXA7, HOXC4, HOXC6, HOXD10, HOXD3, HOXD4, HOXD8, HOXD9, HPCA, HPF1, HPGDS, HPN, HPS4, HRH1, HTR7, HYAL1, HYAL2, ICAM3, ICAM5, ICOS, ID3, IFI16, IFI27, IFITM1, IFNG, IGF1R, IGFBP5, IGFBP7, IGFL3, IGSF10, IKZF1, IL17RA, IL22RA2, IL2RA, IL31RA, IL6ST, IL7, IMMP2L, INPP4B, INPP5A, INSYN1, IPMK, IPO9, IQCE, IQCN, IRAG1, IRAG2, IRF2, IRF5, IRX3, IRX5, ITGA2B, ITGB5, ITGBL1, ITPKA, ITPKB, ITPR2, ITSN1, JAK1, JAK3, JAKMIP2, JARID2, JDP2, JMJD7-PLA2G4B, KANK2, KANSL3, KAZN, KCNAB1, KCNK2, KCNMA1, KCNN4, KCNQ1, KCP, KDM2B, KIAA0232, KIAA0513, KIAA0930, KIAA1217, KIDINS220, KIF1B, KIRREL1, KIRREL3, KLF5, KLF7, KLHDC8A, KLHL26, KLHL29, KLHL31, KLHL33, KMT2C, LAMA4, LAMB1, LAMC1, LARP4B, LCT, LDLRAD3, LDLRAD4, LGALS2, LIAT1, LIF, LIFR, LIMA1, LIMCH1, LIMS2, LMF1, LMNA, LMO2, LMO4, LMTK1, LNPEP, LNX1, LOXL4, LPIN1, LPP, LRCH1, LRCOL1, LRMDA, LRP1, LRP12, LRPAP1, LRRC25, LRRC27, LRRC4C, LRRFIP1, LRRN3, LSP1, LTBP3, LTBP4, LXN, LY96, LYL1, LYPD8, MAB21L2, MACC1, MACF1, MACIR, MAEA, MAGI1, MAMDC2, MAML2, MAMSTR, MAN1C1, MAN2A1, MAP1B, MAP1LC3B2, MAP3K11, MAP3K13, MAP3K4, MAP3K6, MAP3K7CL, MAP4K1, MAST4, MBP, MCF2L, MCPH1, ME3, MEDAG, MEIS2, METAP1D, METTL21C, MEX3A, MGAM2, MGAT1, MGAT4A, MGAT4B, MGAT4C, MGRN1, MICAL2, MINDY1, MINDY2, MKLN1, MLC1, MLNR, MN1, MOB2, MOB3A, MORN4, MOSMO, MPC1, MRC2, MRPL33, MRPS28, MRTFA, MS4A4A, MSI2, MSRB3, MSX1, MTHFSD, MTMR11, MTUS1, MTUS2, MUC19, MXRA7, MYADM, MYB, MYBPC3, MYLK4, MYO10, MYO1B, MYO1D, MYO1F, MYO1G, MYOM2, MYT1L, NAV1, NBEA, NCALD, NCEH1, NCKAP1L, NCOA2, NCOR2, NDRG1, NDRG2, NEDD9, NELL2, NET1, NFATC1, NFIA, NFIB, NFIL3, NHERF1, NHSL1, NID1, NINJ2, NIPAL1, NLK, NLRP12, NLRP3, NME6, NME9, NNAT, NNMT, NOC4L, NOTCH3, NPEPPS, NPHP1, NPM2, NPR3, NPTN, NR2F1, NR2F2, NR3C1, NR4A2, NR4A3, NR5A1, NR5A2, NRCAM, NRG2, NRP1, NSD1, NSRP1, NT5C3A, NTM, NTN1, NUAK1, NUMB, NUPR1, NUTF2, NXN, NYAP1, OAS1, OAT, OCA2, OCLN, OGFOD3, OLFM1, OLFM4, OLFML2B, OR13A1, OR7C1, OSBP, OSBPL10, OSBPL3, OSM, OTULIN, OXR1, OXT, P2RY12, P3H2, PAG1, PALM2AKAP2, PARD3, PARD3B, PAX1, PAX6, PCBP3, PCDH9, PCDHA1, PDE1B, PDE1C, PDE3A, PDE4B, PDE8A, PDGFC, PDK4, PDLIM2, PEMT, PER2, PER3, PGAM1, PGBD3, PGCKA1, PGLYRP4, PHACTR1, PHACTR2, PHC3, PHKG1, PHLPP1, PIAS1, PIEZO1, PIEZO2, PIGB, PIGR, PIK3CG, PINX1, PITPNC1, PITX2, PKD2L1, PKIG, PLAAT5, PLAC8, PLCB2, PLD1, PLEC, PLEKHA7, PLEKHA8, PLEKHG6, PLEKHG7, PLEKHH2, PLEKHM3, PLEKHO1, PLET1, PLPP3, PLSCR4, PLXNC1, PLXND1, PNKD, POLR2B, POU2AF2, PPARG, PPFIA1, PPM1F, PPP1R11, PPP1R13L, PPP2R3A, PPP2R5C, PPP3CC, PPP6R1, PPT2, PRCD, PRDM16, PRDM8, PRG4, PRKAG2, PRKAR1B, PRKCA, PRKCE, PRKG1, PRKRIP1, PROSER2, PRR5L, PRX, PSD2, PSPH, PSTPIP1, PTBP2, PTGDR, PTGIS, PTK2, PTP4A1, PTPN12, PTPN22, PTPN6, PTPN7, PTPRC, PTPRG, PTPRN2, PTPRQ, PVR, PXN, PYGL, QPCT, R3HDM4, RAB11FIP1, RAB23, RAB27A, RAB30, RAB32, RAD23A, RAD51B, RALA, RALGDS, RAMP1, RAP1GAP2, RAPGEF1, RAPGEF2, RAPGEF4, RAPGEF6, RARA, RARG, RASA3, RASAL3, RASD1, RASSF5, RBFOX3, RBM33, RBM47, RBMS1, RBMS2, RCN3, REG3G, RERE, RFFL, RFTN1, RFX2, RGS1, RGS12, RGS14, RGS22, RHBDF2, RHOB, RHOBTB1, RHOF, RIN2, RIPOR2, RNASEH2C, RNF149, RNF157, RNF220, RNLS, ROR1, RORA, RPL24, RPN2, RPS6KA1, RPTOR, RRBP1, RSPH14, RSPO3, RSRC1, RTN4R, RTRAF, RUFY3, RUNX1, RUNX3, S100A10, S100A3, S1PR4, SALL1, SAMD11, SAMD3, SASH1, SCGB2A2, SDC2, SDK1, SEC14L1, SEC22A, SEL1L, SELENBP1, SELENOW, SEMA3E, SEMA6C, SERPING1, SERTAD2, SERTAD4, SGK1, SGMS1, SH2D3C, SH3BP4, SH3D19, SHANK2, SHOX2, SIPA1L1, SIRAL2, SIX5, SKAP2, SKI, SKIDA1, SLA, SLC10A6, SLC12A7, SLC13A3, SLC38A12, SLC39A11, SLC43A2, SLC44A2, SLC46A3, SLC4A4, SLC71A1, SLC8A1, SLCO4A1, SLIT2, SLX9, SMAD3, SMAD6, SMAD7, SMARCC1, SMG6, SMYD2, SMYD3, SNCA, SNRPB2, SNRPF, SNTB2, SNTG1, SNX29, SNX33, SNX8, SOCS5, SOD3, SORBS2, SOX5, SOX6, SOX9, SP9, SPARCL1, SPATC1, SPATS2, SPECC1, SPEG, SPIDR, SPINT2, SPMIP2, SPN, SPON1, SPOP, SPRED2, SPRY1, SPSB4, SPTBN1, SRRM1, SRRM3, SRSF7, SSBP3, SSH1, ST3GAL4, STAG1, STARD13, STARD7, STAT3, STC2, STK10, STK16, STOM, STOX2, STX11, STX1A, STX8, SULT1B1, SUMO3, SVIL, SWSAP1, SYCE1L, SYNE1, SYNE2, SYNGAP1, SYNJ2, SYNPO2, SYT11, SYTL2, TACC2, TACR1, TAGAP, TBC1D10C, TBC1D8, TBC1D9, TBCD, TBX1, TBX3, TBX4, TCF12, TCF7L2, TCN1, TEAD1, TECR, TESMIN, TESPA1, TET3, TFAP2E, TFB1M, TG, TGFB3, TGFBR3, THADA, THBS1, THNSL1, THSD7A, TINAG, TINAGL1, TIPE2, TK1, TMC6, TMEM100, TMEM131L, TMEM132C, TMEM190, TMEM204, TMEM263, TMOD3, TNFAIP2, TNFRSF19, TNFRSF8, TNFRSF9, TNFSF14, TNFSF8, TNNI2, TNR, TNRC6B, TNS2, TNS3, TPCN1, TPCN2, TRAF1, TRAF5, TRAM2, TRAPPC12, TRAPPC9, TRERF1, TRIM2, TRIM26, TRIM9, TRIO, TRMT6, TRPA1, TRPC1, TRPM3, TRPM4, TRPM7, TRPM8, TRPS1, TSC2, TSGA13, TSHZ1, TSKU, TSPAN1, TSSK3, TTBK1, TTC22, TTC23, TTC7A, TTLL5, TUBA1A, TUBA1C, TUBD1, TUBGCP3, TUSC3, TVP23A, TXNDC17, TYK2, UBE3C, UBR5, ULK4, UNC13B, UNKL, UPP1, USP24, USP48, UTP25, UTRN, VAV2, VCAM1, VENTX, VEPH1, VGLL4, VIRMA, VNN1, VOPP1, VPS13D, VPS35L, VPS37B, VRK1, VSTM1, VWDE, WBP1L, WDR25, WDR70, WIPI2, WSCD1, WWOX, WWP2, WWTR1, XKR6, XPR1, XXYLT1, YWHAB, YWHAG, ZBTB16, ZBTB20, ZBTB38, ZBTB7B, ZC3HC1, ZCCHC8, ZDBF2, ZFHX3, ZFP14, ZFP36L1, ZFPM2, ZKSCAN1, ZNF106, ZNF143, ZNF366, ZNF385D, ZNF414, ZNF423, ZNF436, ZNF438, ZNF503, ZNF703, ZNF710, ZNF714, ZNF718, ZNF750, ZNF827, ZNRF2, ZRANB3, ZSCAN31, ZYG11A, ZYX

Column: 13059_2017_1374_MOESM2_ESM.xlsx-Table_S7-Genes; 13059_2017_1374_MOESM2_ESM.xlsx-Table_S11-Gene_s
Caption: Clearly, h**2**  Supplementary tables. (XLSX 808 kb)
Genes (101): ADGRD1, AGPAT4, ANKDD1B, ATP11A, C2orf69, CABLES1, CCKBR, CERS3, CHRNE, CLDN3, CNDP2, COLEC11, CRTC1, CYP2E1, CYP4V2, CYREN, DECR2, DIP2C, DNHD1, DNLZ, DUSP22, ELOA2, ERICH1, EXOC1, FAAP20, FBRSL1, FGF12, GCSAML, GFPT2, GSDMD, GSTM5, HDAC4, HOOK2, KIAA0319, KIF26A, KLHL35, LCLAT1, LDHAL6A, LDHC, LHX8, LY6G5C, MOBP, MRPL28, MUC4, MUC5B, MYCBPAP, MYT1L, NAP1L5, NKAIN3, NMUR1, OR2L13, PARD6G, PCDHA8, PCYOX1, PDE6B, PDE9A, PF4, PIWIL1, PIWIL2, PKP3, PLEC, PM20D1, PPP1R11, PPP4R2, PRSS41, PRSS50, PSCA, PSMB9, PTPRN2, RGS14, RIMS4, S100A13, SFMBT1, SIM2, SKIC3, SLC49A3, SLFN12, SMTNL2, SPATC1L, SPMAP1, SRPRB, TAP2, TBCD, TEKT4, TM9SF2, TOP1MT, TOR4A, TRIM61, TSBP1, TSKS, UHMK1, VIPR2, WDR27, WDR90, WDR97, ZAN, ZFP57, ZFYVE28, ZNF251, ZNF681, ZNF714

Column: 13059_2017_1374_MOESM2_ESM.xlsx-Table_S8-CpG_cluster_gene
Caption: Clearly, h**2**  Supplementary tables. (XLSX 808 kb)
Genes (84): AGPAT4, ATP11A, CABLES1, CCKBR, CHRNE, CLDN3, CNDP2, COLEC11, CRTC1, CYP2E1, CYP4V2, CYREN, DECR2, DIP2C, DNHD1, DNLZ, DUSP22, ELOA2, ERICH1, EXOC1, FAAP20, FGF12, GFPT2, GSTM5, HDAC4, HOOK2, KIAA0319, LDHAL6A, LDHC, LHX8, LY6G5C, MOBP, MRPL28, MUC4, MUC5B, MYCBPAP, MYT1L, NAP1L5, NKAIN3, NMUR1, OR2L13, PARD6G, PCDHA8, PCYOX1, PDE6B, PDE9A, PF4, PIWIL1, PIWIL2, PKP3, PM20D1, PPP1R11, PPP4R2, PSCA, PSMB9, PTPRN2, RGS14, RIMS4, S100A13, SFMBT1, SIM2, SLC49A3, SLFN12, SMTNL2, SRPRB, TAP2, TBCD, TEKT4, TM9SF2, TOP1MT, TRIM61, TSBP1, TSKS, UHMK1, VIPR2, WDR27, WDR90, WDR97, ZAN, ZFP57, ZFYVE28, ZNF251, ZNF681, ZNF714

Column: 13059_2017_1374_MOESM2_ESM.xlsx-Table_S9-Genes
Caption: Clearly, h**2**  Supplementary tables. (XLSX 808 kb)
Genes (98): ACADM, ACAT2, ANKRD30B, ANKRD33, ARHGAP45, AURKC, C2orf69, C3, C5orf58, C5orf63, C8orf82, CACNA2D4, CCKBR, CCNP, CD177, CIDEB, CIZ1, COLEC11, COPS9, CYP2E1, DISP3, DNAH5, DNAJC17, DPP10, DUSP22, ERICH1, FBRSL1, FOXR1, GABRB3, GFPT2, GSTM5, HLA-DQB2, HRNR, IZUMO2, KCNE1, KHDC3L, KIF25, KLHL35, KLHL6, KLK15, LMTK3, MEIKIN, MTCL3, MUC4, MUC5B, MYBPC2, MYL5, MYT1L, NAP1L5, NAPRT, NOX5, NUDT12, OBI1, OR10C1, OR2L13, OXGR1, PAX8, PCDHA8, PF4, PIWIL1, PIWIL2, PM20D1, PPP1R11, PPP4R2, PRDM9, PRR15, PRR19, PRR23C, PRSS50, PSCA, RBM46, RYR1, SHCBP1L, SIGLECL1, SLC13A4, SLC25A44, SLC2A5, SLC9A3, SNAI3, SNRPN, SPATC1L, SPIB, SPMAP1, SRPRB, TDRD12, TEX2, TRABD, TRAPPC9, TSKS, TUBGCP5, UHMK1, USP6, WBP2NL, ZAN, ZFP57, ZNF33B, ZNF714, ZNF718

Column: 13059_2017_1374_MOESM2_ESM.xlsx-Table_S10-Genes; 13059_2017_1374_MOESM2_ESM.xlsx-Table_S12-Gene_s
Caption: Clearly, h**2**  Supplementary tables. (XLSX 808 kb)
Genes (119): ADCY9, ADORA2A, AFF3, AGAP2, AGPAT3, ANO8, APBB1IP, ARHGAP24, ATP11A, BATF, BIN2, C11orf21, CAMKK2, CCDC88C, CCM2, CCN4, CD28, CD6, CNDP2, COL4A1, COL5A2, CUX1, CYTIP, DAPP1, DEF6, DGKD, DIP2C, DLC1, DOK2, DUSP1, EBF3, EFNB2, ELF1, ELMO1, EXTL3, FAM124A, FAP, FMO2, FSD1, FYB1, GCSAML, GRB10, HOXA3, HOXA5, HOXA7, HOXD3, HOXD4, HPGDS, INPP5A, IRX3, ITGBL1, JDP2, KDM2B, KIAA0930, KLHL26, KLHL33, LDLRAD4, LIAT1, LRRN3, LSP1, LYL1, MAB21L2, MAP1LC3B2, MBP, MGAT1, MGAT4A, MLNR, MSX1, MTUS1, MYB, MYO1G, NCKAP1L, NEDD9, NFATC1, NPR3, NR2F1, NR4A2, NRG2, NUPR1, OSM, P2RY12, PDLIM2, PER3, PIK3CG, PLAC8, PPT2, PRKRIP1, PTPRC, RARG, RASA3, RASAL3, RERE, RFFL, RIPOR2, RUFY3, RUNX1, RUNX3, SELENBP1, SH3D19, SLA, SLC10A6, SOD3, SOX9, SPN, SRSF7, TESMIN, TMC6, TNFAIP2, TRAPPC12, VNN1, YWHAG, ZBTB20, ZBTB38, ZFHX3, ZFP36L1, ZNF106, ZNF414, ZNF436, ZNF710

Column: 13059_2017_1374_MOESM2_ESM.xlsx-Table_S13-Gene_s
Caption: Clearly, h**2**  Supplementary tables. (XLSX 808 kb)
Genes (8): DUSP22, LDHC, OR2L13, PF4, PIWIL2, PM20D1, SPATC1L, ZFP57

Column: 13059_2017_1374_MOESM2_ESM.xlsx-Table_S14-Genes
Caption: Clearly, h**2**  Supplementary tables. (XLSX 808 kb)
Genes (70): ADGRD1, AGPAT4, ATP11A, CABLES1, CCKBR, CERS3, CHRNE, CRTC1, CYP2E1, CYP4V2, CYREN, DECR2, DIP2C, DNLZ, DUSP22, ELOA2, EXOC1, FAAP20, FBRSL1, FGF12, GCSAML, GSDMD, HDAC4, KIF26A, KLHL35, LDHAL6A, LHX8, LY6G5C, MOBP, MUC5B, MYCBPAP, MYT1L, NAP1L5, NMUR1, OR2L13, PARD6G, PCDHA8, PCYOX1, PDE6B, PDE9A, PF4, PKP3, PPP1R11, PRSS41, PRSS50, PSCA, PSMB9, PTPRN2, SFMBT1, SIM2, SKIC3, SLC49A3, SLFN12, SPATC1L, TAP2, TEKT4, TM9SF2, TOP1MT, TOR4A, TRIM61, TSBP1, TSKS, VIPR2, WDR27, WDR90, ZAN, ZFYVE28, ZNF251, ZNF681, ZNF714

Column: 13059_2017_1374_MOESM2_ESM.xlsx-Table_S15-Gene
Caption: Clearly, h**2**  Supplementary tables. (XLSX 808 kb)
Genes (18): ALG1L2, CABLES1, CYP2E1, DUSP22, ERICH1, FAAP20, KCNE1, KLHL35, LDHC, LEPR, OR2L13, PF4, PM20D1, PRDM9, SPATC1L, WDSUB1, ZFP57, ZNF714
